Paper: PMC4324134
Source: Rummagene, which extracts columns of genes from supplementary tables. Genes are given as human symbols even where the study used another organism, and not in the table's order.

Column: v1.xml-Table_1-Antigen
Genes (14): CD27, CD80, CD8A, FCGR3B, CD93, IL3RA, CD19, CD14, FLVCR1, MME, CD38, IL6R, ITGB1, SDC1
